Source: Rummagene, which extracts columns of genes from supplementary tables. Genes are given as human symbols even where the study used another organism, and not in the table's order.

Genes (38): BUD13, NLRC5, HAPLN4, CBLC, BCL3, RNF214, TOMM40, PVR, CETP, MARK4, APOC4, CLPTM1, APOA5, BORCS8, CEACAM19, SIK3, TAGLN, PAFAH1B2, BACE1, CLASRP, PCSK7, APOE, PPP1R37, ZNF296, ZPR1, DMPK, HERPUD1, BCAM, GEMIN7, NECTIN2, SIDT2, CEACAM16, APOA1, MEF2B, CEP164, APOC2, RELB, NKPD1
Column: v1.xml-Table_1-gene

Paper: PMC13284854
